Paper: PMC10307814
Source: Rummagene, which extracts columns of genes from supplementary tables. Genes are given as human symbols even where the study used another organism, and not in the table's order.

Column: 41416_2023_2274_MOESM3_ESM.xlsx-Total_TFs-TF_HGSC
Caption: that displayed significant enrichment scores across the OC subtypes (Fig. 4a and Supplementary Table **S2**)  Supplementary Table S2
Genes (127): ARNT, ATF3, ATF7, BACH1, BCL6, BHLHE40, CEBPB, CEBPD, CEBPG, CLOCK, CREB1, CREM, CTCF, E2F6, EBF1, EGR1, EGR2, ELF1, ELF3, EP300, ERF, ESR1, ESRRA, ETV4, ETV5, ETV6, EZH2, FOS, FOSL2, FOXA2, FOXP1, GABPA, GATA3, GLIS2, GTF2F1, HIC1, HNRNPL, HNRNPLL, IKZF1, IKZF2, IRF2, JUND, KLF16, KLF4, KLF8, KLF9, MAX, MAZ, MBD2, MEIS2, MGA, MITF, MLX, MNT, MXI1, MYC, MZF1, NFATC3, NFIA, NFIB, NFIC, NFIL3, NR2F1, NR2F2, NR2F6, NR3C1, NRF1, OSR2, PATZ1, PBX2, PKNOX1, PPARG, PRDM1, PRDM4, PRDM6, RAD21, RARA, RBPJ, RCOR1, RELB, REST, RFX1, RFX5, RUNX3, RXRA, RXRB, SIN3A, SMAD4, SMC3, SOX13, SOX5, SP1, SP2, SP3, SPI1, SREBF1, STAT3, TAF1, TBX3, TCF12, TCF7, TCF7L2, TEAD1, TEAD3, TFAP4, TFDP1, TFE3, TGIF2, THAP11, THRB, USF1, VEZF1, WT1, YY1, ZBTB33, ZBTB7A, ZFP2, ZFX, ZKSCAN8, ZNF143, ZNF148, ZNF18, ZNF205, ZNF24, ZNF263, ZNF423, ZNF652

Column: 41416_2023_2274_MOESM3_ESM.xlsx-Total_TFs-TF_Clearcell
Caption: that displayed significant enrichment scores across the OC subtypes (Fig. 4a and Supplementary Table **S2**)  Supplementary Table S2
Genes (144): AHR, ARNT, ATF1, ATF3, ATF7, BACH1, BCL3, BCL6, BHLHE40, CEBPB, CEBPD, CEBPG, CHD1, CHD2, CLOCK, CREB1, CREB3L1, CREM, CTCF, E2F6, E4F1, EBF1, EGR1, EGR2, ELF1, ELF3, EP300, ERF, ESR1, ESRRA, ETS1, ETV1, ETV4, ETV5, EZH2, FIP1L1, FOS, FOSL1, FOSL2, FOXP1, GABPA, GMEB1, GTF2F1, HIC1, HNF4A, HNF4G, HNRNPL, IKZF1, JUN, JUND, KLF13, KLF16, KLF4, KLF6, KLF7, KLF8, KLF9, MAX, MAZ, MBD2, MEIS2, MGA, MITF, MLX, MNT, MTA3, MXI1, MYC, MZF1, NFIA, NFIB, NFIC, NFYC, NR2C1, NR2C2, NR2F1, NR2F2, NR2F6, NR3C1, NR4A1, NRF1, OSR2, PATZ1, PBX3, PKNOX1, PPARG, PRDM1, PRDM4, RAD21, RARA, RBPJ, RCOR1, RELB, REST, RFX1, RFX5, RUNX3, RXRA, RXRB, SIN3A, SMAD4, SMC3, SOX6, SP1, SP2, SP3, SPI1, SREBF1, STAT3, TAF1, TBX3, TCF12, TEAD1, TFAP4, TFDP1, TFE3, TGIF2, THAP11, THRB, USF1, USF2, VEZF1, WT1, YY1, ZBTB33, ZBTB6, ZBTB7A, ZBTB7B, ZEB1, ZFX, ZIC2, ZKSCAN8, ZNF143, ZNF148, ZNF18, ZNF2, ZNF24, ZNF263, ZNF3, ZNF324, ZNF423, ZNF524, ZNF71, ZNF76

Column: 41416_2023_2274_MOESM3_ESM.xlsx-Total_TFs-TF_Mucinous
Caption: that displayed significant enrichment scores across the OC subtypes (Fig. 4a and Supplementary Table **S2**)  Supplementary Table S2
Genes (121): AHR, ATF1, ATF3, ATF7, BACH1, BCL6, BHLHE40, CLOCK, CREB1, CREM, CTCF, E2F6, EBF1, EGR1, EGR2, ELF1, ELF3, EP300, ERF, ESR1, ESRRA, ETS1, ETV4, ETV5, EZH2, FOSL2, FOXA2, FOXP1, GABPA, GTF2F1, HIC1, HNF4A, HNF4G, HNRNPL, HNRNPLL, IKZF1, JUN, JUND, KLF16, KLF4, KLF6, KLF7, KLF8, KLF9, MAX, MAZ, MBD2, MEIS2, MGA, MITF, MLX, MNT, MTA3, MXI1, MYC, NFIA, NFIB, NFIC, NFYC, NR2C2, NR2F1, NR2F2, NR2F6, NR3C1, NRF1, OSR2, PATZ1, PKNOX1, PPARG, RAD21, RARA, RBPJ, RCOR1, RELB, REST, RFX1, RFX5, RUNX3, RXRA, RXRB, SIN3A, SMAD4, SMC3, SP1, SP2, SP3, SPI1, SREBF1, STAT3, TAF1, TBX3, TCF12, TCF7, TEAD1, TFAP4, TFDP1, TFE3, TGIF2, THAP11, THRB, USF1, USF2, VEZF1, WT1, YY1, ZBTB33, ZBTB6, ZBTB7A, ZBTB7B, ZEB1, ZFX, ZKSCAN1, ZKSCAN8, ZNF143, ZNF148, ZNF18, ZNF2, ZNF24, ZNF263, ZNF3, ZNF423

Column: 41416_2023_2274_MOESM3_ESM.xlsx-Unique_TFs-Unique_HGSC
Caption: that displayed significant enrichment scores across the OC subtypes (Fig. 4a and Supplementary Table **S2**)  Supplementary Table S2
Genes (16): ETV6, GATA3, GLIS2, IKZF2, IRF2, NFATC3, NFIL3, PBX2, PRDM6, SOX13, SOX5, TCF7L2, TEAD3, ZFP2, ZNF205, ZNF652

Column: 41416_2023_2274_MOESM3_ESM.xlsx-Unique_TFs-Unique_CC
Caption: that displayed significant enrichment scores across the OC subtypes (Fig. 4a and Supplementary Table **S2**)  Supplementary Table S2
Genes (19): BCL3, CHD1, CHD2, CREB3L1, E4F1, ETV1, FIP1L1, FOSL1, GMEB1, KLF13, NR2C1, NR4A1, PBX3, SOX6, ZIC2, ZNF324, ZNF524, ZNF71, ZNF76

Column: 41416_2023_2274_MOESM3_ESM.xlsx-Shared_TFs-HGSC_CC_MC
Caption: that displayed significant enrichment scores across the OC subtypes (Fig. 4a and Supplementary Table **S2**)  Supplementary Table S2
Genes (100): ATF3, ATF7, BACH1, BCL6, BHLHE40, CLOCK, CREB1, CREM, CTCF, E2F6, EBF1, EGR1, EGR2, ELF1, ELF3, EP300, ERF, ESR1, ESRRA, ETV4, ETV5, EZH2, FOSL2, FOXP1, GABPA, GTF2F1, HIC1, HNRNPL, IKZF1, JUND, KLF16, KLF4, KLF8, KLF9, MAX, MAZ, MBD2, MEIS2, MGA, MITF, MLX, MNT, MXI1, MYC, NFIA, NFIB, NFIC, NR2F1, NR2F2, NR2F6, NR3C1, NRF1, OSR2, PATZ1, PKNOX1, PPARG, RAD21, RARA, RBPJ, RCOR1, RELB, REST, RFX1, RFX5, RUNX3, RXRA, RXRB, SIN3A, SMAD4, SMC3, SP1, SP2, SP3, SPI1, SREBF1, STAT3, TAF1, TBX3, TCF12, TEAD1, TFAP4, TFDP1, TFE3, TGIF2, THAP11, THRB, USF1, VEZF1, WT1, YY1, ZBTB33, ZBTB7A, ZFX, ZKSCAN8, ZNF143, ZNF148, ZNF18, ZNF24, ZNF263, ZNF423

Column: 41416_2023_2274_MOESM3_ESM.xlsx-Shared_TFs-HGSC_CC
Caption: that displayed significant enrichment scores across the OC subtypes (Fig. 4a and Supplementary Table **S2**)  Supplementary Table S2
Genes (8): ARNT, CEBPB, CEBPD, CEBPG, FOS, MZF1, PRDM1, PRDM4

Column: 41416_2023_2274_MOESM3_ESM.xlsx-Shared_TFs-CC_MC
Caption: that displayed significant enrichment scores across the OC subtypes (Fig. 4a and Supplementary Table **S2**)  Supplementary Table S2
Genes (17): AHR, ATF1, ETS1, HNF4A, HNF4G, JUN, KLF6, KLF7, MTA3, NFYC, NR2C2, USF2, ZBTB6, ZBTB7B, ZEB1, ZNF2, ZNF3

Column: 41416_2023_Article_2274.pdf-5-Unnamed_25
Genes (12): CTCF, EGR2, EZH2, IKZF2, MAZ, MYC, NR3C1, PATZ1, RAD21, RXRA, SOX13, SP1

Column: 41416_2023_Article_2274.pdf-7-Target
Genes (7): CDK2, CTNNB1, EHMT2, ESR1, EZH2, NR3C1, PPARG

Column: 41416_2023_2274_MOESM5_ESM.xlsx-HGSC_allcompounds-GENENAME; 41416_2023_2274_MOESM5_ESM.xlsx-HGSC_allcompounds-GENEID
Caption: were monopolised by those directly targeting ESR1 and NR3C1 (Table 1 and Supplementary Table **S4**)  Supplementary Table S4
Genes (144): AHR, ATF3, ATF4, BACH1, BARD1, BCAR1, BHLHE40, BMAL1, BRCA1, BRCA2, CAV1, CCNA1, CCNC, CCNH, CDK2, CDK7, CDK8, CDK9, CEBPB, CEBPD, CHUK, CLOCK, CREB1, CREBBP, CTCF, CTNNB1, DNMT3B, E2F1, EBF1, EGR1, EGR2, EHMT1, ELF3, EP300, EPAS1, ERG, ESR1, ESR2, ESRRA, ETV6, FHL1, FOS, FOSB, FOXO1, GRIP1, GTF2F1, HDAC1, HDAC2, HDAC3, HDAC4, HDAC6, HDAC7, HIF1A, HINT1, HIPK2, HSP90AA1, HSPA5, IKZF1, IL6ST, JUN, JUND, KLF4, MAP3K8, MBD2, MDM4, MED1, MED10, MED12, MED13, MED14, MED16, MED17, MED20, MED21, MED23, MED24, MED26, MED4, MED6, MED7, MLH1, MNAT1, MRE11, MSH6, MTA3, MYC, MZF1, NBN, NCOA1, NCOA3, NCOR1, NCOR2, NFATC2, NFATC3, NFKB1, NFKB2, NFKBIA, NFKBIB, NFKBIE, NOTCH1, NPM1, NR3C1, NRF1, OGT, PCNA, PKM, POU2F2, PPARG, PRKCD, RARA, RBBP4, RBL1, RBL2, REL, RELA, RFX5, RING1, RNF2, RPL6, RUNX1, RUNX3, RXRA, RXRB, SIN3A, SIRT1, SMAD2, SMAD3, SMARCD3, SMC1A, SMC2, SP1, SRC, SREBF1, STAT3, SUMO1, TCF4, TEAD3, THRB, TP53, TRIM32, TRIM33, VDR, WT1, WWTR1

Column: 41416_2023_2274_MOESM5_ESM.xlsx-HGSC_notrials-GENENAME; 41416_2023_2274_MOESM5_ESM.xlsx-HGSC_notrials-GENEID
Caption: were monopolised by those directly targeting ESR1 and NR3C1 (Table 1 and Supplementary Table **S4**)  Supplementary Table S4
Genes (261): ACTB, ACTL6A, AHR, ARID1A, ARID4B, ARNT, ASH2L, ATF3, ATF4, BACH1, BANP, BARD1, BCAR1, BCL3, BHLHE40, BMAL1, BRCA1, BRCA2, CAV1, CBX3, CBX4, CCNA1, CCNC, CCNH, CCNT1, CDCA5, CDK2, CDK7, CDK8, CDK9, CEBPB, CEBPD, CHD3, CHD4, CHUK, CLOCK, CREB1, CREBBP, CREM, CTBP1, CTCF, CTDP1, CTNNB1, CTNND1, DDB1, DDX3X, DNMT3A, DNMT3B, E2F1, E2F4, E2F5, EBF1, EED, EGR1, EGR2, EHMT1, EHMT2, EP300, EPAS1, ERF, ESR1, ESR2, ESRRA, ETS2, ETV4, ETV6, EZH2, FERMT2, FHL1, FOS, FOSB, FOXO1, FOXP1, GRIP1, GSE1, GTF2B, GTF2F1, GTF2F2, HCFC1, HDAC1, HDAC2, HDAC3, HDAC4, HDAC5, HDAC6, HDAC7, HIF1A, HINT1, HIPK2, HSP90AA1, HSPA4, HSPA5, HSPA8, IKZF1, IL6ST, INPP5K, JUN, JUND, KAT2A, KAT2B, KIF4A, KLF16, KLF4, KPNA3, MAML1, MAP3K8, MAX, MBD2, MBD3, MED1, MED10, MED12, MED13, MED14, MED16, MED17, MED20, MED21, MED23, MED24, MED26, MED4, MED6, MED7, MEIS2, MLH1, MNAT1, MRE11, MTA1, MTA2, MTA3, MXD1, MYC, MZF1, NBN, NCOA1, NCOA3, NCOR1, NCOR2, NFATC2, NFATC3, NFIL3, NFKB1, NFKB2, NFKBIA, NFKBIB, NFKBIE, NOTCH1, NPM1, NR3C1, NRF1, OGT, PBX2, PCNA, PDS5A, PDS5B, PIAS3, PKM, POLR2B, POLR2C, POLR2D, POLR2F, POLR2G, POLR2I, POLR2J, POLR2K, POLR2L, POU2F1, POU2F2, PPARG, PRDM6, PRKCD, PRMT5, RAD21, RARA, RBBP4, RBBP7, RBL1, RBL2, RBPJ, RBX1, REL, RELA, REST, RFX5, RING1, RNF2, RPL30, RPL6, RPS13, RUNX1, RUNX3, RUVBL1, RUVBL2, RXRA, RXRB, SAP130, SAP18, SAP30, SCAP, SEC23A, SEC24B, SETD1A, SIN3A, SIRT1, SKIL, SMAD1, SMAD2, SMAD3, SMAD4, SMARCA5, SMARCC1, SMARCD2, SMARCD3, SMARCE1, SMC1A, SMC2, SMC3, SMC4, SNW1, SP1, SP3, SPI1, SRC, SREBF1, STAG1, STAG2, STAT3, STK38, SUDS3, SUMO1, SUPT16H, SUV39H1, SUZ12, TBP, TBX3, TCF4, TCF7, TCF7L2, TEAD3, TFDP1, TFE3, TGIF2, THRB, TNIP2, TP53, TRIM32, TRIM33, TRRAP, UPF1, VDR, WDR5, WDR77, WT1, WWTR1, XRCC5, XRCC6, ZMYM3, ZNF143, ZNF263, ZNF652

Column: 41416_2023_2274_MOESM5_ESM.xlsx-CC_allcompounds-GENENAME; 41416_2023_2274_MOESM5_ESM.xlsx-CC_allcompounds-GENEID
Caption: were monopolised by those directly targeting ESR1 and NR3C1 (Table 1 and Supplementary Table **S4**)  Supplementary Table S4
Genes (149): AHR, ATF1, ATF3, ATF4, BACH1, BARD1, BCAR1, BHLHE40, BMAL1, BRCA1, BRCA2, CAV1, CCNC, CCNH, CDK7, CDK8, CDK9, CEBPB, CEBPD, CHD1, CHUK, CLOCK, CREB1, CREBBP, CTCF, CTNNB1, DNMT3B, E2F1, EBF1, EGR1, EGR2, EHMT1, ELF3, EP300, EPAS1, ERCC3, ERG, ESR1, ESR2, ESRRA, FHL1, FIP1L1, FOS, FOSB, FOXO1, GRIP1, GTF2E1, GTF2F1, GTF2H1, HDAC1, HDAC2, HDAC3, HDAC4, HDAC6, HDAC7, HIF1A, HINT1, HIPK2, HNF4A, HSP90AA1, HSPA5, IKZF1, IL6ST, JUN, JUND, KLF4, MAP3K8, MBD2, MDM4, MED1, MED10, MED12, MED13, MED14, MED16, MED17, MED20, MED21, MED23, MED24, MED26, MED4, MED6, MED7, MLH1, MNAT1, MRE11, MSH6, MTA3, MYC, MZF1, NBN, NCOA1, NCOA3, NCOR1, NCOR2, NFATC2, NFKB1, NFKB2, NFKBIA, NFKBIB, NFKBIE, NFYA, NFYB, NFYC, NOTCH1, NPM1, NR3C1, NR4A1, NRF1, OGT, PCNA, PKM, POU2F2, PPARG, PRKCD, RARA, RBBP4, RBL1, RBL2, REL, RELA, RFX5, RING1, RNF2, RPL6, RUNX1, RUNX3, RXRA, RXRB, SIN3A, SIRT1, SMAD2, SMAD3, SMARCD3, SMC1A, SMC2, SP1, SRC, SREBF1, STAT3, SUMO1, TCF4, THRB, TP53, TRIM33, VDR, WT1, WWTR1

Column: 41416_2023_2274_MOESM5_ESM.xlsx-CC_notrials-GENENAME; 41416_2023_2274_MOESM5_ESM.xlsx-CC_notrials-GENEID
Caption: were monopolised by those directly targeting ESR1 and NR3C1 (Table 1 and Supplementary Table **S4**)  Supplementary Table S4
Genes (267): ACTB, ACTL6A, AHR, ARID1A, ARID4B, ARNT, ASH2L, ATF1, ATF3, ATF4, BACH1, BANP, BARD1, BCAR1, BCL3, BHLHE40, BMAL1, BRCA1, BRCA2, C1QBP, CAV1, CBX3, CBX4, CCNC, CCNH, CCNT1, CDCA5, CDK7, CDK8, CDK9, CEBPB, CEBPD, CHD1, CHD3, CHD4, CHUK, CLOCK, CREB1, CREBBP, CREM, CTBP1, CTCF, CTDP1, CTNNB1, DDB1, DDX3X, DNMT3A, DNMT3B, E2F1, E2F4, E2F5, EBF1, EED, EGR1, EGR2, EHMT1, EHMT2, EP300, EPAS1, ERCC3, ERF, ESR1, ESR2, ESRRA, ETS1, ETS2, ETV4, EZH2, FHL1, FIP1L1, FOS, FOSB, FOSL1, FOXO1, FOXP1, GRIP1, GSE1, GTF2B, GTF2E1, GTF2F1, GTF2F2, GTF2H1, GTF2H3, HCFC1, HDAC1, HDAC2, HDAC3, HDAC4, HDAC5, HDAC6, HDAC7, HIF1A, HINT1, HIPK2, HNF4A, HNF4G, HSP90AA1, HSPA4, HSPA5, HSPA8, IKZF1, IL6ST, INPP5K, JUN, JUND, KAT2A, KAT2B, KIF4A, KLF16, KLF4, KPNA3, MAML1, MAP3K8, MAX, MBD2, MBD3, MED1, MED10, MED12, MED13, MED14, MED16, MED17, MED20, MED21, MED23, MED24, MED26, MED4, MED6, MED7, MEIS2, MLH1, MNAT1, MRE11, MTA1, MTA2, MTA3, MXD1, MYC, MZF1, NBN, NCOA1, NCOA3, NCOR1, NCOR2, NFATC2, NFKB1, NFKB2, NFKBIA, NFKBIB, NFKBIE, NFYA, NFYB, NFYC, NOTCH1, NPM1, NR2C2, NR3C1, NR4A1, NRF1, OGT, PCNA, PCSK4, PDS5A, PDS5B, PIAS3, PKM, POLR2B, POLR2C, POLR2D, POLR2F, POLR2G, POLR2I, POLR2J, POLR2K, POLR2L, POU2F1, POU2F2, PPARG, PRKCD, PRMT5, RAD21, RARA, RBBP4, RBBP7, RBL1, RBL2, RBPJ, RBX1, REL, RELA, REST, RFX5, RING1, RNF2, RPL30, RPL6, RPS13, RUNX1, RUNX3, RUVBL1, RUVBL2, RXRA, RXRB, SAP130, SAP18, SAP30, SCAP, SEC23A, SEC24B, SETD1A, SIN3A, SIRT1, SKIL, SMAD1, SMAD2, SMAD3, SMAD4, SMARCA5, SMARCC1, SMARCD2, SMARCD3, SMARCE1, SMC1A, SMC2, SMC3, SMC4, SNW1, SP1, SP3, SPI1, SRC, SREBF1, STAG1, STAG2, STAT3, STK38, SUDS3, SUMO1, SUPT16H, SUV39H1, SUZ12, TBP, TBX3, TCF4, TFDP1, TFE3, TGIF2, THRB, TNIP2, TP53, TRIM33, TRRAP, UPF1, VDR, WDR5, WDR77, WT1, WWTR1, XRCC5, XRCC6, ZMYM3, ZNF143, ZNF263, ZNF324, ZNF524

Column: 41416_2023_2274_MOESM5_ESM.xlsx-MC_allcompounds-GENENAME; 41416_2023_2274_MOESM5_ESM.xlsx-MC_allcompounds-GENEID
Caption: were monopolised by those directly targeting ESR1 and NR3C1 (Table 1 and Supplementary Table **S4**)  Supplementary Table S4
Genes (141): AHR, ATF1, ATF3, ATF4, BACH1, BARD1, BCAR1, BHLHE40, BMAL1, BRCA1, BRCA2, CAV1, CCNC, CCNH, CDK7, CDK8, CDK9, CHUK, CLOCK, CREB1, CREBBP, CTCF, CTNNB1, DNMT3B, E2F1, EBF1, EGR1, EGR2, EHMT1, ELF3, EP300, ERCC3, ERG, ESR1, ESR2, ESRRA, FHL1, FOS, FOSB, FOXO1, GRIP1, GTF2E1, GTF2F1, GTF2H1, HDAC1, HDAC2, HDAC3, HDAC4, HDAC6, HDAC7, HINT1, HIPK2, HNF4A, HSP90AA1, HSPA5, IKZF1, IL6ST, JUN, JUND, KLF4, MAP3K8, MBD2, MDM4, MED1, MED10, MED12, MED13, MED14, MED16, MED17, MED20, MED21, MED23, MED24, MED26, MED4, MED6, MED7, MLH1, MNAT1, MRE11, MSH6, MTA3, MYC, NBN, NCOA1, NCOA3, NCOR1, NCOR2, NFATC2, NFKB1, NFKB2, NFKBIA, NFKBIB, NFKBIE, NFYA, NFYB, NFYC, NOTCH1, NPM1, NR3C1, NRF1, OGT, PCNA, PKM, POU2F2, PPARG, PRKCD, RARA, RBBP4, RBL1, RBL2, REL, RELA, RFX5, RING1, RNF2, RPL6, RUNX1, RUNX3, RXRA, RXRB, SIN3A, SIRT1, SMAD2, SMAD3, SMARCD3, SMC1A, SMC2, SP1, SRC, SREBF1, STAT3, SUMO1, TCF4, THRB, TP53, TRIM33, VDR, WT1, WWTR1

Column: 41416_2023_2274_MOESM5_ESM.xlsx-MC_notrials-GENENAME; 41416_2023_2274_MOESM5_ESM.xlsx-MC_notrials-GENEID
Caption: were monopolised by those directly targeting ESR1 and NR3C1 (Table 1 and Supplementary Table **S4**)  Supplementary Table S4
Genes (258): ACTB, ACTL6A, AHR, ARID1A, ARID4B, ARNT, ASH2L, ATF1, ATF3, ATF4, BACH1, BANP, BARD1, BCAR1, BCL3, BHLHE40, BMAL1, BRCA1, BRCA2, C1QBP, CAV1, CBX3, CBX4, CCNC, CCNH, CCNT1, CDCA5, CDK7, CDK8, CDK9, CHD3, CHD4, CHUK, CLOCK, CREB1, CREBBP, CREM, CTBP1, CTCF, CTDP1, CTNNB1, DDB1, DDX3X, DNMT3A, DNMT3B, E2F1, E2F4, E2F5, EBF1, EED, EGR1, EGR2, EHMT1, EHMT2, EP300, ERCC3, ERF, ESR1, ESR2, ESRRA, ETS1, ETS2, ETV4, EZH2, FHL1, FOS, FOSB, FOXH1, FOXO1, FOXP1, GRIP1, GSE1, GTF2B, GTF2E1, GTF2F1, GTF2F2, GTF2H1, GTF2H3, HCFC1, HDAC1, HDAC2, HDAC3, HDAC4, HDAC5, HDAC6, HDAC7, HINT1, HIPK2, HNF4A, HNF4G, HSP90AA1, HSPA4, HSPA5, HSPA8, IKZF1, IL6ST, INPP5K, JUN, JUND, KAT2A, KAT2B, KIF4A, KLF16, KLF4, KPNA3, MAML1, MAP3K8, MAX, MBD2, MBD3, MED1, MED10, MED12, MED13, MED14, MED16, MED17, MED20, MED21, MED23, MED24, MED26, MED4, MED6, MED7, MEIS2, MLH1, MNAT1, MRE11, MTA1, MTA2, MTA3, MXD1, MYC, NBN, NCOA1, NCOA3, NCOR1, NCOR2, NFATC2, NFKB1, NFKB2, NFKBIA, NFKBIB, NFKBIE, NFYA, NFYB, NFYC, NOTCH1, NPM1, NR2C2, NR3C1, NRF1, OGT, PCNA, PCSK4, PDS5A, PDS5B, PIAS3, PKM, POLR2B, POLR2C, POLR2D, POLR2F, POLR2G, POLR2I, POLR2J, POLR2K, POLR2L, POU2F1, POU2F2, PPARG, PRKCD, PRMT5, RAD21, RARA, RBBP4, RBBP7, RBL1, RBL2, RBPJ, RBX1, REL, RELA, REST, RFX5, RING1, RNF2, RPL30, RPL6, RPS13, RUNX1, RUNX3, RUVBL1, RUVBL2, RXRA, RXRB, SAP130, SAP18, SAP30, SCAP, SEC23A, SEC24B, SETD1A, SIN3A, SIRT1, SKIL, SMAD1, SMAD2, SMAD3, SMAD4, SMARCA5, SMARCC1, SMARCD2, SMARCD3, SMARCE1, SMC1A, SMC2, SMC3, SMC4, SNW1, SP1, SP3, SPI1, SRC, SREBF1, STAG1, STAG2, STAT3, STK38, SUDS3, SUMO1, SUPT16H, SUV39H1, SUZ12, TBP, TBX3, TCF4, TCF7, TFDP1, TFE3, TGIF2, THRB, TNIP2, TP53, TRIM33, TRRAP, UPF1, VDR, WDR5, WDR77, WT1, WWTR1, XRCC5, XRCC6, ZMYM3, ZNF143, ZNF263

Column: 41416_2023_2274_MOESM4_ESM.xlsx-Cofactors-HGSC
Caption: MC, suggesting that OC subtype-specific regulatory complexes could exist (Fig. 4e and Supplementary Table **S3**)  Supplementary Table S3
Genes (272): ACTB, ACTL6A, AEBP2, AHR, ARID1A, ARID1B, ARID4A, ARID4B, ASH2L, ATF4, ATF7IP2, BANP, BARD1, BAZ1A, BCAR1, BCL3, BMAL1, BRCA1, BRCA2, BRD7, BRMS1, BRMS1L, CAV1, CBX3, CBX4, CCNA1, CCNC, CCNH, CCNT1, CDCA5, CDK2, CDK7, CDK8, CDK9, CDYL, CHD3, CHD4, CHUK, CREBBP, CRY1, CTBP1, CTBP2, CTDP1, CTNNB1, CTNND1, CUL4B, DCP1A, DDB1, DDX11, DDX3X, DNMT3A, DNMT3B, DPF2, E2F1, E2F4, E2F5, EED, EHMT1, EHMT2, EPAS1, ERG, ERH, ESR2, ETS2, FERMT2, FHL1, FOSB, FOXO1, GABPB2, GATAD2A, GATAD2B, GJB3, GLG1, GRIP1, GSE1, GTF2B, GTF2F2, GTF2I, HCFC1, HDAC1, HDAC2, HDAC3, HDAC4, HDAC5, HDAC6, HDAC7, HEY2, HIC1, HIF1A, HINT1, HIPK2, HMG20B, HNRNPC, HNRNPU, HSP90AA1, HSPA4, HSPA5, HSPA8, IKBKG, IL6ST, ING1, ING2, INPP5K, JUN, KAT2A, KAT2B, KDM1A, KIF4A, KPNA3, L3MBTL2, LCOR, LMO4, MAML1, MAP3K8, MBD3, MDM2, MDM4, MECP2, MED1, MED10, MED12, MED13, MED14, MED16, MED17, MED20, MED21, MED23, MED24, MED26, MED4, MED6, MED7, MGA, MLH1, MNAT1, MRE11, MSH6, MTA1, MTA2, MTA3, MXD1, NBN, NCOA1, NCOA3, NCOR1, NCOR2, NFATC2, NFKB1, NFKB2, NFKBIA, NFKBIB, NFKBIE, NKX3-1, NOTCH1, NPM1, OGT, PCGF6, PCNA, PDS5A, PDS5B, PHF19, PHF21A, PIAS3, PIK3R1, PKM, PNRC2, POLR2A, POLR2B, POLR2C, POLR2D, POLR2E, POLR2F, POLR2G, POLR2H, POLR2I, POLR2J, POLR2K, POLR2L, POU2F1, POU2F2, PRKCD, PRMT5, RAD50, RARA, RBBP4, RBBP7, RBBP8, RBL1, RBL2, RBX1, RCOR3, REL, RELA, RING1, RNF2, RPAP1, RPL30, RPL6, RPS13, RREB1, RUNX1, RUVBL1, RUVBL2, SAP130, SAP18, SAP30, SCAP, SEC23A, SEC24B, SET, SETD1A, SIN3B, SIRT1, SKI, SKIL, SMAD1, SMAD2, SMAD3, SMARCA2, SMARCA4, SMARCA5, SMARCB1, SMARCC1, SMARCC2, SMARCD1, SMARCD2, SMARCD3, SMARCE1, SMC1A, SMC2, SMC4, SNW1, SPEN, SRC, STAG1, STAG2, STK38, SUDS3, SUMO1, SUPT16H, SUPT6H, SUV39H1, SUZ12, TAP1, TBL3, TBP, TCF4, TLE1, TNIP2, TOPBP1, TP53, TRIM32, TRIM33, TRRAP, UPF1, USF2, VDAC1, VDR, WDR5, WDR77, WWTR1, XRCC5, XRCC6, YAF2, ZBTB17, ZEB1, ZEB2, ZMYM2, ZMYM3, ZNF217, ZNF516

Column: 41416_2023_2274_MOESM4_ESM.xlsx-Cofactors-CC
Caption: MC, suggesting that OC subtype-specific regulatory complexes could exist (Fig. 4e and Supplementary Table **S3**)  Supplementary Table S3
Genes (276): ACTB, ACTL6A, AEBP2, AHR, ARID1A, ARID1B, ARID4A, ARID4B, ASH2L, ATF4, ATF7IP2, BANP, BARD1, BAZ1A, BCAR1, BCL3, BMAL1, BRCA1, BRCA2, BRD7, BRMS1, BRMS1L, C1QBP, CAV1, CBX3, CBX4, CCNC, CCNH, CCNT1, CDCA5, CDK7, CDK8, CDK9, CDYL, CHD3, CHD4, CHUK, CREBBP, CRY1, CTBP1, CTBP2, CTDP1, CTNNB1, CUL4B, DCP1A, DDB1, DDX11, DDX3X, DNMT3A, DNMT3B, DPF2, DRAP1, E2F1, E2F4, E2F5, EED, EHMT1, EHMT2, EPAS1, ERCC3, ERG, ERH, ESR2, ETS2, FBXW7, FHL1, FOS, FOSB, FOXO1, GABPB2, GATAD2A, GATAD2B, GJB3, GLG1, GRIP1, GSE1, GTF2B, GTF2E1, GTF2F2, GTF2H1, GTF2H3, GTF2I, HCFC1, HDAC1, HDAC2, HDAC3, HDAC4, HDAC5, HDAC6, HDAC7, HEY2, HIC1, HIF1A, HINT1, HIPK2, HMG20B, HNRNPC, HNRNPU, HSP90AA1, HSPA4, HSPA5, HSPA8, IKBKG, IL6ST, ING1, ING2, INPP5K, KAT2A, KAT2B, KDM1A, KIF4A, KPNA3, L3MBTL2, LCOR, LMO4, MAML1, MAP3K8, MBD3, MDM2, MDM4, MECP2, MED1, MED10, MED12, MED13, MED14, MED16, MED17, MED20, MED21, MED23, MED24, MED26, MED4, MED6, MED7, MGA, MLH1, MNAT1, MRE11, MSH6, MTA1, MTA2, MXD1, NBN, NCOA1, NCOA3, NCOR1, NCOR2, NFATC2, NFKB1, NFKB2, NFKBIA, NFKBIB, NFKBIE, NFYA, NFYB, NOTCH1, NPM1, OGT, PCGF6, PCNA, PCSK4, PDS5A, PDS5B, PHF19, PHF21A, PIAS3, PIK3R1, PKM, PNRC2, POLR2A, POLR2B, POLR2C, POLR2D, POLR2E, POLR2F, POLR2G, POLR2H, POLR2I, POLR2J, POLR2K, POLR2L, POU2F1, POU2F2, PRKCD, PRMT5, PRR7, PRRX1, RAD50, RARA, RBBP4, RBBP7, RBBP8, RBL1, RBL2, RBX1, RCOR3, REL, RELA, RING1, RNF2, RPAP1, RPL30, RPL6, RPS13, RREB1, RUNX1, RUVBL1, RUVBL2, SAP130, SAP18, SAP30, SCAP, SEC23A, SEC24B, SET, SETD1A, SIN3B, SIRT1, SKI, SKIL, SMAD1, SMAD2, SMAD3, SMARCA2, SMARCA4, SMARCA5, SMARCB1, SMARCC1, SMARCC2, SMARCD1, SMARCD2, SMARCD3, SMARCE1, SMC1A, SMC2, SMC4, SNW1, SPEN, SRC, STAG1, STAG2, STK38, SUB1, SUDS3, SUMO1, SUPT16H, SUPT6H, SUV39H1, SUZ12, TAP1, TBL3, TBP, TCF4, TNIP2, TOPBP1, TP53, TRIM33, TRRAP, UPF1, USF2, VDAC1, VDR, WDR5, WDR77, WWTR1, XRCC5, XRCC6, YAF2, ZBTB17, ZEB2, ZMYM2, ZMYM3, ZNF217, ZNF516

Column: 41416_2023_2274_MOESM4_ESM.xlsx-Cofactors-MC
Caption: MC, suggesting that OC subtype-specific regulatory complexes could exist (Fig. 4e and Supplementary Table **S3**)  Supplementary Table S3
Genes (279): ACTB, ACTL6A, AEBP2, ARID1A, ARID1B, ARID4A, ARID4B, ARNT, ASH2L, ATF4, ATF7IP2, BANP, BARD1, BAZ1A, BCAR1, BCL3, BMAL1, BRCA1, BRCA2, BRD7, BRMS1, BRMS1L, C1QBP, CAV1, CBX3, CBX4, CCNC, CCNH, CCNT1, CDCA5, CDK7, CDK8, CDK9, CDYL, CHD3, CHD4, CHUK, CREBBP, CRY1, CTBP1, CTBP2, CTDP1, CTNNB1, CUL4B, DCP1A, DDB1, DDX11, DDX3X, DNMT3A, DNMT3B, DPF2, DRAP1, E2F1, E2F4, E2F5, EED, EHMT1, EHMT2, ERCC3, ERG, ERH, ESR2, ETS2, FBXW7, FHL1, FOS, FOSB, FOXH1, FOXO1, GABPB2, GATAD2A, GATAD2B, GJB3, GLG1, GRIP1, GSE1, GTF2B, GTF2E1, GTF2F2, GTF2H1, GTF2H3, GTF2I, HCFC1, HDAC1, HDAC2, HDAC3, HDAC4, HDAC5, HDAC6, HDAC7, HESX1, HEY2, HIC1, HINT1, HIPK2, HMG20B, HNRNPC, HNRNPU, HSP90AA1, HSPA4, HSPA5, HSPA8, IKBKG, IL6ST, ING1, ING2, INPP5K, KAT2A, KAT2B, KDM1A, KIF4A, KPNA3, L3MBTL2, LCOR, LMO4, MAML1, MAP3K8, MBD3, MDM2, MDM4, MECP2, MED1, MED10, MED12, MED13, MED14, MED16, MED17, MED20, MED21, MED23, MED24, MED26, MED4, MED6, MED7, MGA, MLH1, MNAT1, MRE11, MSH6, MTA1, MTA2, MXD1, NBN, NCOA1, NCOA3, NCOR1, NCOR2, NFATC2, NFKB1, NFKB2, NFKBIA, NFKBIB, NFKBIE, NFYA, NFYB, NKX3-1, NOTCH1, NPM1, OGT, PCGF6, PCNA, PCSK4, PDS5A, PDS5B, PHF19, PHF21A, PIAS3, PIK3R1, PKM, PNRC2, POLR2A, POLR2B, POLR2C, POLR2D, POLR2E, POLR2F, POLR2G, POLR2H, POLR2I, POLR2J, POLR2K, POLR2L, POU2F1, POU2F2, PRKCD, PRMT5, PRR7, PRRX1, RAD50, RARA, RBBP4, RBBP7, RBBP8, RBL1, RBL2, RBX1, RCOR3, REL, RELA, RING1, RNF2, RPAP1, RPL30, RPL6, RPS13, RREB1, RUNX1, RUVBL1, RUVBL2, SAP130, SAP18, SAP30, SCAP, SEC23A, SEC24B, SET, SETD1A, SIN3B, SIRT1, SKI, SKIL, SMAD1, SMAD2, SMAD3, SMARCA2, SMARCA4, SMARCA5, SMARCB1, SMARCC1, SMARCC2, SMARCD1, SMARCD2, SMARCD3, SMARCE1, SMC1A, SMC2, SMC4, SNW1, SPEN, SRC, STAG1, STAG2, STK38, SUB1, SUDS3, SUMO1, SUPT16H, SUPT6H, SUV39H1, SUZ12, TAP1, TBL3, TBP, TCF4, TGIF1, TLE1, TNIP2, TOPBP1, TP53, TRIM33, TRRAP, UPF1, USF2, VDAC1, VDR, WDR5, WDR77, WWTR1, XRCC5, XRCC6, YAF2, ZBTB17, ZEB2, ZMYM2, ZMYM3, ZNF217, ZNF516
